Gene lists read by software from the paper's tables and supplementary files (Rummagene). Names were converted to human gene symbols, whatever the organism studied; row order is not kept.

Genes (816): ZMYND10, TNFRSF6B, CYP4F2, SDC2, CBX4, TSPO2, GLDC, PDZK1, RNF166, DGKI, SLCO1A2, EFNA5, PDZD4, OR52L1, CNIH2, LY6K, DOHH, DDR2, HSPBP1, TSPY3, UBALD1, UBE2T, TMEM160, CMPK2, SYNGAP1, LOXL2, CIART, NELL1, TBC1D3B, SF3A2, TEX54, FAM86B1, HAGHL, PRDM5, LTC4S, ABCB4, ZDHHC12, TRIM10, FZD3, RTP4, ARMC12, MEIS2, CTPS2, FOLH1, ANKRD20A1, NEMP2, DPM3, MMP23B, TMC5, A1BG, NDUFS7, TTLL10, LGI1, TMEM238, KIAA0586, TNS4, CHPF2, RDH12, IFIT1, NAV3, MST1R, RANBP17, SLC17A3, ALB, SLC39A4, CPTP, PTPRCAP, POMC, NAV2, EID2B, HSPB1, CTRC, MBD3, C6orf52, MTA1, ULK1, CFAP58, PLEKHF1, H4C12, CEP55, ST6GALNAC1, GIMAP1-GIMAP5, GIMAP4, FGF7, H2AJ, RIN1, ADD2, HECW2, CCDC13, CNTN4, PIGB, PRSS1, CA1, CIMAP1A, DOCK6, ALKBH7, CFAP144, NBEAL1, KHDRBS3, HEMGN, CNOT12, TELO2, EPN1, KCNA2, CACNB2, FBXL8, LAMA4, CYTL1, PAXX, AMN, ADAT3, LYL1, MAMDC4, H2BC14, GPAT2, CD5, CYP2B6, ZNF239, LENG8, LDB2, NPDC1, CEACAM8, SCRIB, TSPY10, NOC4L, SPINK8, EPAS1, EIF2AK2, H2AC7, CHST8, LCN12, TRO, UTS2B, ITGBL1, TMEM38A, CENPW, ZNF616, CAPN15, CLDND2, SYT15, MMP8, LRP3, NICOL1, SLC16A4, PRIMPOL, TNNT1, RAD54L, SLC4A1, RAI2, MCRIP2, GABRG3, BFSP2, CIMAP1B, DTNA, GPA33, RAB11B, CACNA1D, ZNF778, ZFPM1, PPIP5K1, TXNDC2, KRTAP22-1, ZNF524, ZNF566, USP18, RNASE1, AP5Z1, KLHL17, SOCS1, ALOX15B, SKI, SLC6A20, HYAL1, CLHC1, LMNTD2, FHL2, IRX3, SLC66A2, ABCA9, DHRS11, HBA2, KCNQ5, PRSS36, CRIP3, MEGF10, SYCE1L, SLC49A3, PSG4, TLE2, PPDPF, LSR, MXD4, NAPRT, SPA17, PC, CMKLR2, DOK7, MIB2, SLC22A17, H1-5, NFXL1, MTLN, PCDHA4, BRDT, LIMS4, SAA2, SCAMP5, SPTA1, DAPL1, ADGB, PROM2, DES, H2BC10, TYRO3, H4C15, TMUB1, DVL1, SCAND1, USP17L11, NME1-NME2, COL25A1, ZNF850, PRTN3, HBA1, PWWP2B, CFAP410, HOXB3, PKD1, TMEM191C, CCDC124, LGR4, PINLYP, EPB42, RHBDL1, OLFML3, PEX39, SMIM1, TIMM13, ZCCHC18, ACADS, ATP2C2, CCL2, CHGB, ACVR2A, SUV39H2, EEFSEC, DGKQ, DNASE1L3, SERPING1, C1orf159, NINL, LOC102723996, TIMM10, C19orf33, C7orf25, MLLT10, DLG2, VIP, FOXD4L5, ACKR3, ACOX2, MRPL41, H4C1, BBLN, RFNG, SSBP4, H4C11, REXO1, ZNF540, PPEF2, MYO5B, LIME1, GOLGA8G, RAD54B, TULP3, NME3, GPX8, MOG, ELL3, NET1, TRAM1L1, OPLAH, P2RY11, GH2, PARVA, TLE6, PTGES3L-AARSD1, H2BC3, FAM161B, ANKRD18B, LMF2, CFHR1, IFIT3, RAMP1, PPAT, NDUFB7, WDHD1, CLEC18A, ETV1, CADPS, CA11, MUC4, RAD51AP1, RPH3A, TBX18, ATP6V0A4, GHRHR, TM4SF18, LENG9, MIA, IER5L, PPP1R3F, FAM177B, CCDC169, LSM7, BHMT2, INTS1, FMO1, SGIP1, ZNF19, TSPAN7, BUB1B, EPHB2, ANKS6, F10, PPIAL4G, TNNI3, DEPDC1B, GAS6, NPY1R, XCL2, PLA2G2C, ITPRID1, PPP1R16A, LAMP3, TPPP3, SPINK4, H2AX, SEMA6D, GYPE, WDR18, MMEL1, ATP1A2, AQP7, GPX2, MEIOC, LINC02210-CRHR1, C16orf86, FASN, ASB2, MACROD1, ACSM5, DEPP1, THAP9, HOXB8, ANTKMT, RPUSD1, PCP2, GPBAR1, ADCY2, ANK2, CD7, FABP4, KCNMB3, POLR2J2, EPGN, SUGCT, TNFRSF11A, PKP2, SLIT2, SMIM21, HBB, KLF1, CFAP210, POU6F2, TSLIG3A, TLCD4, PAGE2B, NDUFC2-KCTD14, NTRK3, KATNAL2, PIEZO1, ENOX1, GP9, LAMA3, TNFRSF4, CRIP2, RPGRIP1, TMEM161A, FXYD7, STARD13, ZNF250, PGA5, GYPB, B3GNT4, WHRN, ZNF28, TEX29, ANKK1, C1orf53, B3GAT3, BEND7, UCP3, RDH16, MCRIP1, CDH5, DNPH1, PNLIPRP1, ME1, GIPC1, ARPC1B, ITLN1, CORIN, NOXA1, CLEC11A, ERC2, GAD1, KMO, STMN4, SNURF, SLC13A3, H2AC13, XKR9, SELENOO, TMIGD3, STRA6, LRRC74A, ID1, LXN, C4BPA, MFAP3, DCST2, GRM6, NCR1, ATAD3B, PTCH1, EDDM13, MRM1, HORMAD1, SYT4, PTPRS, RAVER1, P2RY14, PEAK1, DNAAF3, MAP1S, NBEA, HILPDA, BRCA2, METAP1D, CELF4, CYP3A5, LPO, DNAI4, ARHGEF10L, KLHDC8B, NRG4, NAALADL2, CFD, DYTN, CLIC3, NUF2, GPR19, DPYSL3, CCL20, TSPAN4, C3AR1, CRIM1, RPS15, C1orf115, HOMER1, ABHD8, ZNF48, UQCC3, OR4C3, TEDC1, KRTAP5-11, SPATA2L, LY6G6D, CYP19A1, ABHD16B, EBF4, SHISA8, RECQL4, SLX9, SIRT6, FRMD6, MED16, ZNRD2, SLC9A4, PFN4, MYO1A, SLC9B1, PDCD2L, GPR35, RNASE2, FBRSL1, ANO7, SFTPB, NELFA, CPT1C, CENPF, JUNB, HBQ1, MPPED2, SSBP2, FSCN1, RAB19, WDR72, GRB7, EPSTI1, RNASE4, SCUBE2, DNAH14, NUBP2, ARK2C, ZBTB45, PHYHD1, PRELID2, KCNH3, C16orf95, SIGLEC6, GZMM, XAF1, BHLHE41, MRPL4, KRT7, TBPL2, ISG15, CLEC4E, H2BC6, ZNF471, SAXO5, TMEM108, SAP25, RNPEPL1, NEURL1, TRABD, SIVA1, OAS1, SRGAP1, MIF, SHANK2, RASEF, ZNF683, H3C13, FAAP20, PHF24, MAFK, NT5DC4, CARD14, VXN, CTTNBP2NL, MEIKIN, TMEM254, FECH, IDUA, CASZ1, ARHGEF15, RBP1, DBP, FAM229B, SDF2L1, UTF1, GINS1, ACAP3, EXTL2, HBM, FAM174C, SLC75A1, SLC38A10, AMHR2, CFTR, DEFA1B, ASB5, TSSC4, MATCAP2, COMTD1, ALKAL2, CLCN5, CHADL, C1QTNF12, H4C2, IL20RB, CCDC127, PMF1-BGLAP, RPL17-C18orf32, PUSL1, DDX54, ATAD3A, ZNF703, PGCKA1, HCST, POLR2L, CYP2E1, TJP3, OAZ3, OLFM4, RUMY2, GPR15, HERC5, PWP2, NDUFC2, HMMR, BLZF1, ECE2, ZNF841, MEGF11, CDH8, ZNF282, MPP3, LOC400499, LLGL2, ABHD17A, CDC42EP1, ARHGAP4, H3C12, SLC22A1, USP17L22, TIGD6, KHSRP, BAD, TMEM191B, SLC39A14, CXCR3, LBX2, CCDC85B, ASMT, EIF4ENIF1, ABCA13, SCNN1A, KASH5, TMEM67, OR2A1, XPNPEP3, TCEAL9, CXCL6, LTB, TIGD7, TRAPPC5, AMN1, FUOM, RHPN1, MZT2B, CERS3, FKBP8, CES3, ANKRD22, IFIT1B, ENKD1, EYA2, PYROXD2, GPR61, ASGR1, PRTG, RNLS, ZNF628, TSSK6, FCN3, THNSL2, LRFN4, DPP7, SPTLC3, IL17D, NDOR1, REG1A, DZIP1L, PPP2R2B, IFI27, FBLN1, HS6ST2, MTCL1, MAP2, SCNN1D, ADH6, RSAD2, RNF208, SLC5A2, SH3BP4, SLC44A4, EPHB1, KCTD15, SPATC1L, DOT1L, HPD, RNASE10, FBXW5, PANK1, H4C8, BRAT1, H2AC17, GLIS3, CHLSN, DNAH11, METRN, PAH, ALDH1L1, ITGB1BP2, BCL2L15, MZT2A, FBXL15, RFESD, GPRC5D, STAC, ABHD14A-ACY1, ANKRD45, PRR7, HDAC10, ABCC12, TBC1D3F, ALG1L2, CCR2, NME5, RAB25, GP1BB, H2AC16, CORO7-PAM16, TTYH3, BTBD18, EFHB, DUX4, ACTN2, PTTG2, TMEM70, KLHDC8A, PREX2, UBE2E2, CKAP2L, ASB13, PLP1, KLHL35, OPCML, HK2, AZU1, MS4A4E, CA3, RAB40C, DOCK4, FLYWCH2, JOSD2, GAS2L1, METRNL, RAD9B, CFAP298-TCP10L, MPG, RGS12, CPSF1, POPDC2, TMEM37, SLC22A16, GPC5, REX1BD, SCHIP1, EREG, GLIPR1L2, SLC39A13, KIFC2, PRDM7, LRRTM4, LAMA5, HYDIN, KIF18A, ZDHHC8, FXYD1, RNF126, SYCP2L, RNH1, ACSM2A, TMC6, ADGRG6, CHST13, ERCC6, FERRY3, FMN1, MAPK4, TDRKH, TEAD2, FXYD3, MAJIN, CPA5, YDJC, KCTD3, PLD4, GPR85, BTBD2, CCDC200, TCIRG1, H2AC21, TSPO, ZNF296, CCDC183, PSD, BRICD5, RAC3, H1-10, PRSS21, ATP5F1D, DDIT4L, GTPBP6, TP53I13, NCAM1, AREG, EVA1B, NTHL1, SAMD9, C13orf42, EME2, LAMA1, RRM2B, GLS2, ZNF222, HABP2, HIC1, FAAH2, CLEC10A, REXO5
Column: mmc1.docx-3-Differentially_expressed_genes

Paper: PMC9550293
